Source: Rummagene, which extracts columns of genes from supplementary tables. Genes are given as human symbols even where the study used another organism, and not in the table's order.

Genes (6): HYAL4 SPAM1 POT1 TRAF3 SEL1L FLT3
Column: 41598_2022_Article_9112.nxml--Gene_mutation

Paper: PMC8948224
